Paper: PMC7028503
Source: Rummagene, which extracts columns of genes from supplementary tables. Genes are given as human symbols even where the study used another organism, and not in the table's order.

Column: v1.xml-TABLE_1-Target
Genes (5): CXCL1, IL2, IL4, IL19, IL10
